Source: Rummagene, which extracts columns of genes from supplementary tables. Genes are given as human symbols even where the study used another organism, and not in the table's order.

Genes (17): HDAC9, STAT3, TLR3, BTK, IDO1, PTGS2, TLR7, PDE5A, VEGFA, TLR9, CCR5, EGFR, KDR, MAP2K1, CSF1R, NT5E, AKT1
Column: 41392_2021_Article_670.nxml--Target
Caption: been explored in tumor-bearing mice, and some are being tested in clinical trials (Table **2**)  Clinical trials evaluating MDSCs-targeting strategies in combination with immunotherapy in cancerGM-CSFCSF-1RVEGFEGFRVEGFRIL-1βIL-8CXCR1/2CCR2/CCR5CCR5PI3KSTAT3RAR/RXRTLR3TLR7TLR9COXCOX-2PDE5NRF2HDACLiver-X receptorIDOCD73CD73/A2ARMEK1AKTBTKMET/VEGFR1/VEGFR/ROS1/RET/AXL/NTRK/KIT

Paper: PMC8497485
